Paper: PMC6937680
Gene lists read by software from the paper's tables and supplementary files (Rummagene). Names were converted to human gene symbols, whatever the organism studied; row order is not kept.

Column: 12885_2019_6470_MOESM1_ESM.docx-1-Table_S3_Eight_genes_common_to_both_LVSI-_and_metastasis-related_DEGs_collectively_referred_to_as_the_LMGS_1; 12885_2019_6470_MOESM1_ESM.docx-2-Gene; 12885_2019_Article_6470.nxml--Gene
Caption: Microarray transcriptome profiles from TCGA, GSE267**1**  Additional file 1: Table S1. Clinical and pathological characteristics of the cohorts of patients analyzed in the manuscript. Table S2. Flowchart of this study. Table S3. Eight genes common to both LVSI- and metastasis-related DEGs were listed. Fold changes and adjusted P values were generated by limma package. Table S4. Results of purity-corrected correction analysis from TIMER database showed a significant but weak correlation between the expression levels of the identified genes and the infiltration of immune cells in ovarian cancer samples. Table S5. The expression of the LMGS in the ovarian cancer CCLE cell lines were ranked, with the corresponding EMT phenotypes annotated based on two public sources
Genes (8): COL3A1 COL5A1 COL5A2 FAP FBN1 LUM POSTN THBS2
